Paper: PMC3874219
Source: Rummagene, which extracts columns of genes from supplementary tables. Genes are given as human symbols even where the study used another organism, and not in the table's order.

Column: sb400067v_si_001.pdf-15-Unnamed_0
Caption: sb400067v_si_001.pdf
Genes (15): ATP5PF, BAG6, C6orf47, ELSPBP1, F10, F11, F12, F2, F3, F5, F7, F8, F9, GPANK1, PRB3
